Gene lists read by software from the paper's tables and supplementary files (Rummagene). Names were converted to human gene symbols, whatever the organism studied; row order is not kept.

Genes (28): BCAM BCL6 CASP1 CRP CSF1 CSF2 CXCL1 CXCL2 HLA-A ICAM1 IGFBP3 IKBKB IL1R1 IL1RN IL6 IL6R JAK2 MAP3K1 NR4A2 PTGER2 SOD2 SOX9 TGFBR1 TNF TNFRSF10A TRAF3 TRAF5 VEGFA
Column: CPD-24-595.nxml--Unnamed_2
Caption: Symbols and names of 187 inflammation-associated genes screened in gene expression arrayACTBADRB2AKT1BCAMBCL3BCL6BCMAC3C5CASP1CCL11CCL13CCL15CCL16CCL17CCL18CCL19CCL2CCL20Gene SymbolsCCL21CCL22CCL23CCL25CCL3CCL4CCL5CCL7CCL8CCR1CCR10CCR2CCR3CCR4CCR5CCR6CCR7CCR8CCR9CD14CD4CD40CD83CD88CD8ACD8BCLEC7ACREB1CRPCSF1CSF1RCSF2CTGFCXCL1CXCL13CXCL2CXCL3CXCL5CYSLTR1EDN1EGFEGFREGR2F2FOSGAPDHGSTP1GUSBHIF1AHLAAHLABHPRT1HRH3ICAM1IFNGIGFBP1IGFBP2IGFBP3IKBKBIL10IL12BIL15IL17AIL1BIL1R1IL1RNIL2IL23IL24IL2RAIL4IL5IL6IL6RIL6STIL8INSRIRAK1IRAK2IRF1JAK2JUNLCN2LTALTB4R2LTC4SMALT1MAP3K1MAPK1MAPK8MMP1MMP13MMP2MMP3MMP9MTHFRMUC5ACMYD88NFKB1NFKB1ANFKB2NOD2NOS2NR2C2NR3C1NR4A1NR4A2PAI1PCK1PIM1PIM2PIM3PLA2G2DPLATPLCB4PPARGPSMD3PTGER1PTGER2PTGS2RARARELRELARELBRELMBRETNRIPK1SELESOCS1SOCS3SOD1SOD2SOX9STAT1STAT3TBPTGFB1TGFB2TGFBR1TIRAPTLR1TLR2TLR3TLR4TLR6TLR7TLR8TNFATNFRSF10ATNFRSF10BTNFRSF1ATNFSF18TP53TRAF1TRAF2TRAF3TRAF5TRAF6UBCVCAMVCAM1VEGFVEGFA

Genes (14): ADRB2 CCN2 CCR10 EGR2 IGFBP2 IL2RA MMP2 PLCB4 RETN SERPINE1 STAT1 TLR4 TRAF1 VCAM1
Column: CPD-24-595.nxml--Unnamed_5

Genes (177): ACTB ADRB2 AKT1 BCAM BCL3 BCL6 C3 C5 C5AR1 CASP1 CCL11 CCL13 CCL15 CCL16 CCL17 CCL18 CCL19 CCL2 CCL20 CCL21 CCL22 CCL23 CCL25 CCL3 CCL4 CCL5 CCL7 CCL8 CCN2 CCR1 CCR10 CCR2 CCR3 CCR4 CCR5 CCR6 CCR7 CCR8 CCR9 CD14 CD4 CD40 CD83 CD8A CD8B CLEC7A CREB1 CRP CSF1 CSF1R CSF2 CXCL1 CXCL13 CXCL2 CXCL3 CXCL5 CXCL8 CYSLTR1 EDN1 EGF EGFR EGR2 F2 FOS GAPDH GSTP1 GUSB HIF1A HLA-A HLA-B HPRT1 HRH3 ICAM1 IFNG IGFBP1 IGFBP2 IGFBP3 IKBKB IL10 IL12B IL15 IL17A IL1B IL1R1 IL1RN IL2 IL24 IL2RA IL4 IL5 IL6 IL6R IL6ST INSR IRAK1 IRAK2 IRF1 JAK2 JUN LCN2 LTA LTB4R2 LTC4S MALT1 MAP3K1 MAPK1 MAPK8 MMP1 MMP13 MMP2 MMP3 MMP9 MTHFR MUC5AC MYD88 NFKB1 NFKB2 NOD2 NOS2 NR2C2 NR3C1 NR4A1 NR4A2 PCK1 PIM1 PIM2 PIM3 PLA2G2D PLAT PLCB4 PPARG PSMD3 PTGER1 PTGER2 PTGS2 RARA REL RELA RELB RETN RIPK1 SELE SERPINE1 SOCS1 SOCS3 SOD1 SOD2 SOX9 STAT1 STAT3 TBP TGFB1 TGFB2 TGFBR1 TIRAP TLR1 TLR2 TLR3 TLR4 TLR6 TLR7 TLR8 TNF TNFRSF10A TNFRSF10B TNFRSF17 TNFRSF1A TNFSF18 TP53 TRAF1 TRAF2 TRAF3 TRAF5 TRAF6 UBC VCAM1 VEGFA
Column: CPD-24-595.nxml--Unnamed_0

Genes (9): ADRB2 CCN2 CCR10 EGR2 IGFBP2 IL2RA RETN SERPINE1 VCAM1
Column: CPD-24-595.nxml--Unnamed_1

Paper: PMC6204662
